Gene lists read by software from the paper's tables and supplementary files (Rummagene). Names were converted to human gene symbols, whatever the organism studied; row order is not kept.

Genes (2450): SMG6, NUP62, HTATSF1, LSM1, RAB3IP, NSUN2, ZBTB25, RNF216, RBM23, ZNF346, KRAS, DCTN4, ZNF100, TAF7, PINX1, GEMIN4, TOM1L1, SUPT16H, CUL2, HIGD2A, CLK4, RUFY1, SLC9A6, SLAIN2, HMBS, BTBD7, PEBP1, MLF2, LSM12, SRSF8, XRN2, CRNKL1, TRIM52, MRFAP1L1, COX6B1, CLPTM1L, BBS2, STIM2, MRM2, DCAF5, ZNF664, IKBKG, FMR1, GMEB2, BCCIP, WWC1, POMP, KPNA5, SKIC2, DCUN1D2, ZNF18, ZNHIT6, ANKRD27, SNRNP48, PALS1, RIC1, PDHX, MTX1, HNRNPC, CCDC77, CBX1, COX6C, PFDN4, RBM22, AACS, IMMP1L, SMU1, SLC35E3, DDX59, RMND1, B4GALT3, ATAD1, DCAF11, RPRD1A, USP8, ZNF430, RNF169, METTL15, ELAC1, HBS1L, TAPT1, UBE2Z, GDAP2, UBE2K, ZFYVE27, SS18, FDPS, TBC1D9B, RMDN1, CNDP2, MCM7, KIAA0319L, GNA12, FADD, SPRYD7, ZNF133, SLC25A13, AAR2, FBXO3, VCPIP1, ATR, ZNHIT3, ZNF14, REXO2, UBAP2, CREB3, GMPS, GABARAPL2, BSDC1, RNMT, TCAIM, PLPP6, PRPF38A, CNOT7, SCAF8, CERS2, ZHX1-C8orf76, INTS15, CLN5, ZNF45, SSB, FGFR1OP2, ORC3, FANCE, SLU7, TMEM260, PPIL4, GTF2H1, GALNT10, GPAT4, DCAF12, NECAP1, GOPC, AHCYL1, MAD2L1BP, WDR55, ETF1, NOL6, NAXD, MTG2, LAMP1, FDFT1, SNAPC5, ZNF493, PSMD13, CEBPD, FEM1C, FAF1, MLLT10, DCAF1, EIF3G, E2F5, SNRPD2, PPP2CA, RSBN1, EXOSC3, ATP2A2, MST1R, RNPC3, LAMTOR4, DR1, TMEM39A, CCNJL, TIAL1, ZYG11B, NIPBL, RARS1, SPRTN, KIF5B, TAF2, SLC35A3, TRIM35, PCBP1, TBC1D19, RBM27, C5orf22, PROSER1, NDUFS6, EMC4, MAPK9, CALU, METTL3, BCLAF1, RPS29, CEP57, UFSP1, NSFL1C, PLCB1, DLAT, PRPSAP2, EOLA2, SCAMP3, SCRIB, MRPL9, TYW2, TCEAL4, TNFRSF1A, G3BP1, THG1L, LUC7L2, SPCS2, MTHFD1, DDRGK1, TPD52, MCM2, FLAD1, CDYL, RANBP9, C3orf38, ZNF766, MRPL21, SMAD4, CANX, BCL7B, STRADA, NDUFA10, MSANTD4, NSRP1, WIPI2, CSE1L, CCNDBP1, SIGMAR1, CLPP, TMEM161A, COG4, UFSP2, RERE, SS18L1, MEAF6, MRPL18, OSER1, RPL35, LYSET, C5orf63, ZNF318, RBMXL1, MAVS, DDB1, NT5DC1, CUX1, SUMO3, MTCH1, GAN, TDRKH, TNIP1, LEPROTL1, KGD4, MLH1, GPATCH4, ATXN10, ZW10, C12orf43, RNF168, TDG, TP53RK, DYRK4, DDX49, ASXL1, TM2D2, LRRC47, PIAS3, ASH2L, SPIDR, MMS19, ABHD11, MPHOSPH10, ALKBH6, NUDT19, GATAD2A, ZNF451, DXO, DIDO1, COG3, TUSC2, ZFYVE21, SLC25A40, KCTD9, MAP3K7, USP33, EPHB4, OPA3, RIOK2, KPTN, CCT2, RNASEH2B, UTP3, NEK9, STX18, ZNF700, USP36, GSK3B, WWP2, ABCC10, CBLL1, CPT1A, ATAD2, RSRP1, EMC8, CDC26, SLC25A21, MICU2, MTMR1, MGME1, FAM91A1, BTF3, LAPTM4B, IQCE, EBPL, MED15, FTSJ3, NFYC, PDCL, MRPS18B, ZCCHC10, BRD1, ZNF566, ORAI1, DCTD, TASP1, USP6NL, UBR2, AMN1, KAT6A, FAM76B, ENTREP3, RBL2, TMEM147, SNX11, ZFR, GTF2B, FAM204A, VPS26B, HERC4, TMED4, ZNF791, CUL4B, ATF2, AKAP10, MRPL54, TMEM267, TMEM248, CCDC82, MRPS26, IFRD2, UBE2H, ACTR8, BOD1, DDX56, TRMT61A, VAPB, RPS6KB1, TTI1, PEX14, SEC24C, PAF1, PGAM5, RFC5, DCAF6, DAGLB, DENND4B, FOCAD, DIAPH1, PMVK, NDUFC1, SSBP1, TMX3, NDUFS3, SMIM20, ZNF506, TUBGCP5, IK, TPI1, UBE2J2, COMMD6, CARS2, DBR1, C18orf21, PHACTR4, TAF8, VPS16, CYTH2, UBE2W, KMT5A, UCHL3, GTF2E2, SNX13, CAB39L, HSP90AB1, DLD, MGAT2, VPS33B, HDHD2, DENND4C, ZNF277, GPATCH1, SLC25A3, EXOSC8, BOLA1, DYNLRB1, SIKE1, TOPBP1, VPS4A, AK3, RAPGEF6, PFDN5, YWHAB, YBX1, RAB21, MTA1, PPP1R7, PDCD5, CUL7, VPS4B, METTL5, DNAJC17, NUDT3, MOB1A, OXSR1, ATPAF2, CTNNBL1, DAZAP2, COPS5, CNEP1R1, TTC1, DDX24, LIAS, ISY1, CDKN2AIP, GRHPR, STAM, PPCS, URI1, PRPSAP1, SAXO6, EIF1AD, MKKS, CNOT8, TRAPPC11, ZC3HC1, API5, COMMD10, SNTB2, MAP2K5, WASL, RSRC1, MPHOSPH6, FAM3A, RNF139, ZKSCAN8, DNAJB12, NR2C2, XPO5, ZC3H15, POLR1F, QTRT1, RNF25, SRPRB, PIGH, TRMT6, INPP5K, MTO1, CAMK2D, POLR1C, TMCC1, IFT25, RNF10, SACM1L, PKN2, GMFB, SVIL, PUS3, PWP1, AKT2, SMNDC1, ORC5, TIMM8B, HINT1, STK32A, YEATS4, SRRD, TIMM21, NAA38, ZNF395, DGCR2, PRR3, STYXL1, FSAF1, KIF3C, RPL7, GLMN, HSBP1, LIMK1, SEC61A2, SLC35H1, ZCCHC9, SLC71A2, RNF4, RPUSD4, CHD7, LRR1, PWWP2A, TMEM126B, CPTP, SLC39A9, EMC9, POFUT3, LARS1, CBX3, ERGIC1, CALML4, BCKDHB, NDUFA13, ZNF107, PGGT1B, IARS2, LNPEP, UBA3, DEDD, R3HCC1, SAV1, WBP4, ZFAND6, COMMD5, AVL9, FANCM, COX6A1, UGGT2, EMSY, MRPL52, MTCH2, CIB1, CHD9, TRNAU1AP, NCAPD2, UQCC6, DGUOK, CCNE1, COIL, MLXIP, DAD1, TADA2A, PSMA1, PANX1, ORC2, GPBP1, OS9, HP1BP3, ARMC8, TTC9C, EIF6, SAE1, LARP1, CWF19L1, SLC20A2, PARG, ZNF567, WAPL, WDR20, PSMC4, PITPNA, PIGT, IDH3G, MEPCE, IPO7, MUTYH, ANKRD17, ADAR, SETDB1, DIS3, PSMF1, TADA1, CAMKK2, GTF2F1, CAST, PROSER3, CAND1, TRMT5, SS18L2, FAM76A, GINS4, STRAP, RNF26, MAPK8, ARHGEF11, CPNE3, VDAC3, BRAP, TTYH3, ZNF222, C1orf35, PEX10, ANAPC7, MTIF3, SOS2, PRPF8, TMBIM6, B4GALT7, GABPA, COPS6, UBXN8, LSR, NRBP1, ANKRD49, SIRT7, MED7, PEX5, UBLCP1, WDR59, NT5C3B, GPALPP1, MAP2K4, CHD6, BRAT1, GOLGA7, GMPR2, VPS45, SLC39A1, DEK, ZDHHC6, SPAG7, ZNF180, SHB, THOC7, ZNF397, CDK12, ARCN1, RMND5B, IFRD1, RPL32, CUL4A, RPP38, ICE1, RAI14, GPN3, RAB14, GNPTG, GON4L, C1orf174, CPNE1, PRPF38B, KIF21A, PSMA3, SH3GLB1, SNAPIN, VIPAS39, PWWP2B, NCOR1, TMEM68, ZNF706, IGIP, CMSS1, ECD, ZNF212, EPHA1, AP5S1, RAB2A, OCIAD2, MRPS22, SRP68, USP7, ZNF12, HSF1, PCMT1, TRIM41, MRPL15, RAN, CCDC149, ENSA, ARMC10, DSN1, PARP2, TSPYL1, ZNF688, PRKD2, TMED2, RBFA, ZNF354B, RGL2, RTCA, RBM8A, PAFAH1B3, CHRAC1, SON, KIAA1191, ZNF576, HARS2, BTBD8, IFI27L1, TUBGCP3, PABIR2, VCP, TMF1, RAB10, SEC23IP, AMBRA1, SPSB3, TBP, ELP2, STAG1, LPAR2, AGPAT1, MRPL48, ST7L, TMEM185A, SLC4A1AP, ZFAND3, IER3IP1, SAR1A, GSTK1, CYB5R3, FXN, ZNF786, HSP90AA1, ACOX3, TTC8, MTMR4, PRPF31, LMTK2, LAMTOR2, PIGG, ITFG1, SUN1, RNPEP, PABPC1, PAK1IP1, PIBF1, TERF2IP, IDE, RPS21, POFUT1, MORC3, ERH, MAPK1, MRPS30, MTRF1L, SUDS3, FBXL3, PPP4R3A, CHCHD7, PIK3R4, MRPL27, MED10, COA8, GYG1, CLK2, ATG12, ZFPM1, PLGRKT, ACTR10, TOR1AIP1, TFIP11, ERICH1, CD164, UTP23, ZFAND1, SUPT4H1, UBE2Q1, BNIP1, AP5M1, PPP2R5E, ZCCHC8, IREB2, PTPN2, BTBD6, TRIM32, SGSM3, KHNYN, WDR26, ACOT8, ANAPC4, ISCA2, ZNF184, DMAP1, COG5, YTHDF2, WDR82, TUBGCP2, SRSF5, TAF4, AGO2, ZNF696, NUP37, TRUB1, ZNF571, CCDC90B, CASP8AP2, PTPRA, GZF1, TIMM22, BLTP3A, PREB, HSF2, ARRDC3, PYGO2, TSNAX, GOLGA5, PUS7, ACBD3, TRIOBP, CDC27, TMEM14B, CSPP1, TMEM203, ZMAT2, ZNF384, RCL1, STAG2, ZNF780A, USP22, TRIP6, STOML2, CENPQ, GTPBP2, YWHAZ, DYRK2, TMEM65, ATIC, BAZ1A, METTL1, APH1A, HLCS, PKP4, SAP130, SSBP4, SDE2, NRDE2, PDXK, TMCO6, KLHDC10, KMT2C, CTDSP2, COPS7A, KDM4C, SPINT2, XPA, SPCS1, ERBIN, RYBP, LSG1, MAN2A1, COA4, SCYL3, GGA3, MRPL10, ECHS1, C2orf69, RTN4IP1, PPP2R3C, IQCB1, ZFC3H1, NCK1, RWDD1, HDDC2, NIPAL3, C1QBP, PPP6C, TRPT1, NR2C2AP, VTI1B, ARHGEF3, MFN2, NUP155, THAP7, ZNF74, CUL5, UBAC2, NUBP1, ZFP62, ECSIT, VPS11, RPLP0, H2AZ2, MED29, FIGNL1, C2CD5, ZCCHC7, KPNA3, YTHDC2, MRPL32, FBXO28, WDR36, POLR3A, MCUR1, CRK, NUP88, XPO7, RPL6, ATXN7, SNRPF, VPS28, FAM13B, NUP133, SIVA1, GALK2, GET1, BLOC1S6, HGH1, ZSCAN9, SMAP1, ADIPOR2, MKLN1, PTPN12, DERA, POLM, CHD3, EEF1AKMT1, CYC1, NUBPL, GFM1, CREBRF, ADO, PRMT2, MSTO1, NMT1, PSMC6, ATP6V0E1, PSEN1, ZNF148, NEDD8, BRI3BP, YIPF3, USP19, DCTN6, ZBTB44, GEMIN7, C1orf50, RIDA, DHRS7B, EIF3A, CDC123, SREK1IP1, PI4KA, SLC39A4, MRPS7, TMEM42, RIOK1, MDM2, CDC40, NOC2L, ZGPAT, KLHL2, HMGB1, PHRF1, ERP29, GGCT, SPOPL, C8orf76, EMC1, TMEM106B, WHAMM, MAST4, MOGS, RICTOR, NPLOC4, UBR1, EIF3H, CLTA, MRS2, EXD2, ZBTB39, WWP1, GPHRB, RNF34, ESCO1, SHPK, AIG1, CUTA, ARPC1A, SYNCRIP, GNAI3, SUMF1, RING1, DHODH, FKBPL, BAZ1B, SLMAP, BFAR, UPF2, PSPH, SNAPC3, PHB2, NDUFAF1, GOSR1, LARP4, ANGEL1, MED20, MAP4K5, COPG2, UBE2A, NARS2, CEP89, WRN, VDAC2, REPS1, DERL2, TMEM126A, SARS2, PNPLA8, ATG5, FBXO46, GNB1, ACLY, TRIO, ERGIC2, SLC52A2, RPAIN, CWF19L2, VPS37A, LSM14A, ZNF7, PRORP, ALKBH1, RB1CC1, RPS6KC1, WDR73, HMCES, MRPL50, FLII, WIPF2, GEMIN2, MON1B, MAPRE2, QRICH1, MED4, VPS29, MTF1, MIEF1, GET4, TAF5L, USP21, POC5, ASXL2, PFDN2, CHMP1B, CTBP1, PAFAH1B1, RPS14, LRRC8D, TBC1D14, SEC61G, PSMB3, DDHD2, YY1AP1, LANCL2, MRPS11, TOP3A, HMOX2, ZNF343, ADD1, PHF10, SLIRP, ZFYVE1, TFPT, HAX1, TRNT1, CACUL1, POLR3C, NDUFAF5, CHD8, PPP1R21, CHD1L, ROCK1, PTK7, ZNRF2, FANCF, ACYP1, DNAJC30, TMEM161B, SMCR8, ARL4A, THUMPD1, TFG, DTD2, MAT2B, SNX33, PARP4, PSMB4, UBE2I, EXOC8, NME3, C1GALT1, RRAGA, MAEA, PANK4, ARFIP1, NELFB, SART3, IPO4, ANP32B, TRAPPC3, TRMT13, NUP85, TPP2, SMPD2, PIGO, RNF115, UBR7, GCN1, MAGI3, ZNF839, ZNF227, FRS2, WAC, UBE2D4, GCNT2, KLHL22, VKORC1L1, LYPLA1, ARHGAP21, NSMCE4A, POLH, MIOS, EGFR, RPS17, ARFGEF2, RAB24, HTT, RRAS2, CFAP97, HEATR6, EIF2B1, IFT88, DUS4L, CERT1, WDR12, SCFD2, MRPS18A, SNX16, TERF2, WSB2, ANKIB1, ZNF195, AGK, SF3B5, TMEM263, CCDC174, KDM3B, FCHO2, DCTN2, ATP6V1A, WDR48, DNAAF5, SIPA1L1, FKBP3, UBA52, DDIAS, NOB1, GTF3C2, VPS25, CST3, TBCE, TMEM218, NHP2, TYW1, ACTR5, DIS3L2, CHMP7, TMEM175, RPP30, SYS1, FBXO25, AHCTF1, NDUFAF2, SRRM1, PRUNE1, PIH1D1, DERL1, ZSWIM1, RAB2B, DHX37, MALSU1, LEMD3, VPS50, UMPS, PHF13, MOB2, USP39, RPL7L1, RBM17, ZNF623, TTC4, RPP14, RUFY2, STXBP3, TBC1D23, CNOT10, ZNF507, CABLES2, FRA10AC1, SEC61B, TANGO6, TTLL1, DPY19L3, TBPL1, PEX19, MIMS1, PHF11, KLHL27, PSMC2, CTNNA1, ARHGEF7, TRIP13, RRP36, TAX1BP1, EMG1, RIPK1, TCF25, CCNL2, EXOC1, RAD21, RRS1, ACAD9, SNX17, PSME3IP1, RAE1, VPS54, CDK19, CHORDC1, CETN3, MED30, APTX, PCBD2, PLPP5, COMMD2, ATG3, TJP1, NSUN3, C16orf89, TSPYL4, HDAC3, MBNL2, ALG8, GPS2, TM2D3, PNPO, PWP2, ARNT, CCNH, RNF14, NUP43, NUDCD1, TAF6, DNAJC11, TIGD5, MAN2B2, PSMB1, ZNF501, APLP2, NSA2, ACADVL, FNBP1L, MRRF, NSD1, METTL8, MED6, ZSCAN16, CNOT2, TOX4, EID2, PRCC, AASDHPPT, XPOT, ZNF354A, UPF3A, TMED5, ANAPC5, PSMD6, SKIC3, NKIRAS2, PPM1G, UBE3A, RANBP17, ATMIN, AGFG1, COG2, MAU2, NUP205, RAC1, PCCB, TRIM33, LZTR1, PRMT7, SRA1, POLK, PPME1, MRPL42, MBD4, RFXANK, PLEKHF1, SHQ1, ARL6IP4, MRPL2, SQLE, APEX1, ZNF230, RPA3, RPS15, PPP2R2A, AURKAIP1, MRPS35, TRAF6, CFDP1, PDCD6IP, CCNK, CABLES1, PRIMPOL, SNIP1, ZSCAN26, ASNSD1, EIF3J, GATC, TSFM, ATP6V0D1, AZI2, DAAM1, ZNF529, GDI2, WDFY3, RFX5, EED, IMP3, SNF8, MKRN1, BAIAP2L1, ARPC3, RUSC1, ZMIZ2, FBXO42, UBE2N, PCID2, KMT5B, SIAH2, INTS9, ISCA1, FBXL17, TBC1D12, GRWD1, TIMM9, XRCC1, NAA60, MRPL22, PELO, NIT2, RER1, RAD52, SFXN4, ZFP30, MLH3, CHMP2B, KLHDC3, PTEN, TMEM208, STAU2, MTMR2, AP4M1, TCTN3, MED23, COMMD3, ZNHIT1, ERCC5, COPRS, CTBP2, TRIAP1, IDH3B, TRAPPC2L, ARL6IP5, CINP, N4BP1, MON2, ARHGEF10, PTPMT1, NOSIP, SPTLC2, ANKRA2, GSS, ARF5, JTB, VOPP1, YKT6, KIFBP, CCDC43, RAD50, CASP2, ATP1B3, ZC3H3, ZFP91, NFX1, RBBP8, DPAGT1, RHOA, GON7, ACD, RPS25, AZIN1, ZMYM6, CHCHD6, ZBTB5, MACROH2A1, DCUN1D3, NOL7, ZNF260, LTAP1, SMCHD1, C6orf89, XPO4, SPATA2L, TSPAN31, BCR, MTBP, YWHAE, ZDHHC3, LSM14B, MIPEP, C5orf34, UQCRFS1, KIAA1143, CLNS1A, CLCC1, MED11, CDC16, S100PBP, OSGEP, MRPL20, VCF1, COPB1, PARS2, SEC11A, TOMM70, PDPK1, CTR9, SUGT1, PIK3C2A, PIK3CB, ATP6V1C1, ATXN7L3, HNRNPF, ADCK5, ERC1, DDX19B, ALKBH4, DDX54, PPIL2, COPS2, TMEM187, AEBP2, DZANK1, PPP3CB, PTTG1IP, KATNB1, NME5, TAF11, NCSTN, SNRPC, TULP3, CWC27, TIMM23B, ARHGAP39, USP10, HACD2, ITPA, GUCD1, EIF4E2, ZSCAN21, PPIH, PIGN, FNTA, TPCN2, KDM5B, ARHGAP5, RIMOC1, SUB1, CGGBP1, NSMCE2, SAP18, DNAJC7, TBCC, WDR11, NOL11, COQ9, PICALM, EXOSC5, PHYKPL, NAT9, MTAP, STK24, RALGAPB, STING1, POLR1D, ULK2, NOM1, DROSHA, MDM4, NXT1, RSF1, SMIM19, DPY19L4, COX4I1, LTV1, TBC1D20, GPSM2, RDX, GSTZ1, TIMM50, GPN1, RALBP1, KLHL42, ZFP41, MAP7, EIF4H, BTRC, GALT, RPAP2, POP4, PNPT1, TMEM33, ZDHHC21, CCT6A, ASB1, SNAP47, EIF2B2, DDX27, FIP1L1, ACTR3B, ING2, DPM1, RNF44, PARP3, ESF1, HLTF, RALGAPA1, HSPA4, NOL8, ZKSCAN5, FIS1, DDX19A, UBA2, INTS8, KATNA1, ZNF146, CRBN, KBTBD7, STRIP1, PHF20L1, FBXL14, MTPAP, TOMM40L, CDC42SE2, INTS4, DCLRE1C, WDR70, GOLT1B, MTF2, TFAM, PURA, CSDE1, GNPAT, SPPL3, MAK16, TMEM11, UBXN1, PLOD3, BRIX1, NMD3, GEMIN5, DTNBP1, LONRF1, ZNF546, STAU1, STK3, ANXA7, GUF1, SNX5, NDUFB6, ADAM17, NGDN, GANAB, SPTLC1, MECP2, METTL23, CTTN, TRAPPC9, TADA2B, PPP2R5D, TSG101, TRRAP, DCP1A, RNF6, ALAD, SLC12A9, AUH, LRRC8B, BET1, SUPV3L1, DNAJC2, RNF7, PGPEP1, BNIP3L, MAPKAP1, ERCC1, THYN1, ST13, PACSIN2, UBE2L3, RARS2, TUBD1, RPL26L1, HDDC3, NOP2, AATF, FAM120B, KDM1B, EBAG9, SUPT3H, KLHL9, ZNF24, PPP4R3B, THAP12, BCAS2, UHMK1, ABI1, CEP350, FBXO38, NUP107, ARMC1, TRMT1, PNP, TINF2, ZFP90, CEP72, ZNF654, CNIH4, NDUFB1, NIPA2, CDC73, DSTYK, KDSR, CAMLG, ZSCAN25, RBM12B, COA1, CHP1, SMC6, PAIP1, SLC75A1, WRAP73, DDX55, NOP10, ST14, ALKBH7, CEPT1, EAPP, SVBP, VLDLR, UBXN2B, ZNF442, RPL24, CDC37L1, R3HDM2, MRPL46, NDUFA3, BIN3, ICMT, FAAP24, TCF20, BRWD1, GPAA1, MPDU1, GARRE1, NAPB, REEP5, MARK3, SLC22A5, PLAA, EIF2S1, TRMT11, UEVLD, DDX20, KAT8, HEATR5A, NUDT5, ZNF3, PPP6R3, NDUFB4, KPNA4, PUS1, GNL2, KDELR2, SLC30A9, DNAJA2, MSRB2, BUD31, ATRN, MAML1, NFKBIB, NAA50, SLX4IP, COMMD1, POLR2J, SNAP29, EXT2, NOL9, HNRNPU, OXA1L, UQCRQ, NOC3L, CCDC12, ZNF644, RNF20, GORASP2, SEMA4F, MLEC, SUGP1, EIF4EBP1, MRPS33, MOCS2, FAM220A, NARS1, CYB561D1, MRPL58, C5orf24, TANGO2, HMGN1, BPNT2, VAPA, PARK7, PHKB, SDHA, THTPA, MRPL13, NSMAF, EEF1D, PTK2, TM7SF3, LZIC, CEP295, WBP11, MAGOHB, CCT5, IP6K2, ZNF16, NSUN5, RFT1, EIF3B, G2E3, MPHOSPH8, UBAP2L, GLRX3, HECTD1, SLK, NUS1, UPF1, EXOC7, TEAD4, TMEM120A, CWC15, BMPR1A, RAD54B, MRM3, MTRES1, RAB35, SETD3, FAM114A2, GTF2E1, ATG101, RANBP6, GPBP1L1, PSMD12, GPS1, GIN1, PSMC5, ENY2, ZMYM4, SLC71A1, TRIM8, SNX4, NRBF2, NSUN4, HSPBP1, CUL1, MBD1, MCM9, SDF4, ASB7, ZBTB41, SLC25A44, RNF214, PSMC1, FBXL4, CSNK1A1, DNAJC21, COQ6, COPB2, ARL8A, NFAT5, PRELID1, PUM3, NR3C1, KMT2E, UQCRB, PARP8, VTA1, ACP1, SSRP1, ZNF511, RPS23, IDI1, UBE2V2, ALS2CL, CYP20A1, ZNF101, NPAT, UROS, SIK3, GLO1, SAT2, RPS6, DNM1L, ZNF565, CAMSAP2, BRK1, CMTR1, BBIP1, SBNO1, POLG, SUCLA2, RPL8, NAPEPLD, FBXO21, PPP1CC, AKT1, TMEM60, TBC1D13, MYO5B, PPFIA1, LRRC58, C19orf12, WDSUB1, NDRG1, CRYZL1, IMMT, SFR1, HSPA14, URGCP, TXNL4A, SRP54, CYRIB, AKR7A2, SFT2D2, POP1, TRIM46, AKAP11, LMBR1, HMGXB3, ZCCHC17, C10orf88, MSH3, PRP4K, NTAQ1, FER, NDUFA12, MRPS16, MTFR1, SNX2, RBM26, ABCF1, C6orf136, RAP1B, OTUD6B, GATAD1, DDX41, KIAA0586, TRIP11, ABCF2, TRIP4, SCAND1, SCO1, BCL2L12, POP7, GTF3A, PEX1, CHLSN, LTBR, RNF111, MCM3, DUSP12, PTBP2, PJA2, LARP4B, PARPBP, CCNT1, GALNT1, JADE2, PPWD1, SUN3, IRF9, NUDCD2, OLA1, ZNF703, TPMT, TTPAL, MYL12B, METTL4, M6PR, KIN, UBE2B, SSNA1, SHARPIN, BTBD10, CCNG1, FBXO9, OXGR1, FZD6, ALS2, POM121, ECH1, SPATA6, NDUFB3, ANKS1A, MAP3K1, JKAMP, ESD, ANGEL2, ZSWIM3, AFF4, PPP1R35, C8orf82, TRMT10C, MIPOL1, ZBTB9, DHTKD1, UBR5, POLR2I, EIF5, TXLNA, TFDP2, MPZL1, NIF3L1, DDX1, RPL14, ELL, ELP3, PIGB, LYSMD1, PDSS2, SCFD1, MDH1, ZRANB1, MEA1, CCDC25, DCAF13, GMCL1, C1D, TFCP2, MTRF1, TRAPPC13, IARS1, NDUFA2, TTI2, UBTD2, CREBZF, IPO5, ELMO2, MRPS17, TIMMDC1, MRPL16, DYNC1LI2, TMEM167B, NOP9, COASY, NEDD1, NDFIP1, PAXIP1, HAUS6, ADIPOR1, TUBG1, SPECC1L, SMG8, CSNK2A1, CCDC91, PTCD2, AP2A2, COX7C, CCAR2, PAM, RUVBL1, CMC4, NOL10, FBXL15, ZNF251, CCNC, FBXW11, CAPRIN1, GOLPH3L, RHNO1, CNOT9, SMIM10L1, PUF60, UBE2R2, SAP30BP, POLI, RAB7A, ACAA1, CHCHD2, BROX, SNRNP27, WDR89, CGRRF1, SNX27, EXOC6, WDR75, TARS1, NUP153, CTTNBP2NL, PLCG1, PROSER2, MRPL3, PI4KB, CADM4, TOMM5, EFTUD2, VPS13B, MFAP1, LRIG2, STEEP1, LRRC14, ZNF655, PSPC1, CTDP1, LYRM2, AP1G1, GDPD1, PRKDC, PCBP2, UFM1, UIMC1, MDC1, MFF, C11orf58, ELAC2, CEP162, UBOX5, HMG20A, IMPA1, DRG2, DHX8, LSS, EXOSC1, TGS1, TTC19, MROH1, ILF2, MRPS31, AGPAT3, CDK5RAP1, C1orf56, DPY19L1, IMPACT, E2F3, TMEM135, RWDD2A, RAD1, SOCS5, PSMD9, TSR1, CMTR2, TRIM45, POLDIP3, GLRX5, HEMK1, UHRF2, ZNF691, VAMP4, MAPKAPK3, NVL, ZMYM1, IRAK1, PBX2, MLYCD, PIGK, PSMD8, MYG1, KCTD20, MIER1, DPP8, CNOT4, PEX3, RNF11, CRTAP, ZKSCAN4, TM9SF1, ETFDH, INTS6, PSMG2, LSM8, AARS2, SUMO1, SEPHS1, CLASRP, YTHDF1, FKBP4, STX6, CPSF4, IMMP2L, DNAJC5, PPIL1, MRPS28, DUSP11, SRPK2, AGGF1, CCDC127, LDLRAP1, BRD9, ZSCAN32, MCMBP, IFT43, TBC1D15, RPL29, RSPRY1, EXOSC4, PTDSS1, CIPC, TNPO3, MANSC1, SMAD2, POP5, FBL, SQSTM1, MRPS12, ROGDI, VPS33A, CCM2, SIAH1, MEGF8, MTERF1, OTUD7B, BIRC2, RGP1, FAF2, UPP1, UQCR10, DOCK1, MRPS21, MINPP1, COQ5, BAG5, NUCKS1, C17orf75, TRAPPC8, FASTKD2, NFYA, MASTL, EIF3K, STARD3NL, YARS2, GOLPH3, PRMT1, MTMR12, KIF13B, IFNAR2, CDPF1, PPP2R2D, DNTTIP2, AP4S1, RPA1, TMUB2, CDK4, RPRD2, MRPL51, ING4, BUD13, MAPK7, UBAP1, DYM, POGK, ZNF622, RCC2, ERMP1, PPHLN1, ZNF106, PLEKHF2, PAAF1, RWDD3, TMEM14C, OTULIN, GAPDH, PFDN1, NELFCD, PRKAB2, TBK1, TOPORS, ZNF257, C1orf198, INTS10, FGFRL1, HIKESHI, EMC2, LEO1, PAFAH1B2, ZNF93, CEP192, UBE4A, ALG5, MGRN1, SLC38A9, AAMDC, VPS72, PABIR1, GTPBP4, PDHB, YTHDF3, ERLIN2, DNAAF2, DNAJC15, TATDN1, SMIM14, ABHD3, INTS2, MRFAP1, CEP63, BCL9, ZNF202, RECQL4, IKZF5, CEBPG, ZDHHC4, GNB2, PNN, COMMD9, PDE7A, PMF1, SURF1, PSMA7, AUP1, NIT1, MNAT1, ENTPD4, KIAA1671, MTFR1L, SF3B3, NUP50, OPLAH, RITA1, POLR2K, RPL15, NUP35, HEATR1, RNF38, DNAJC13, NFRKB, GBA2, PDRG1, ZNF250, KLHL7, ARF6, TESK1, SAP30L, SNX6, EDC4, HSPB1, TJAP1, CNOT6, SIL1, MAPKAPK5, ZNF687, AP2S1, ZC3H14, PCM1, RBX1, CHCHD1, SLC10A3, RNF145, AP4B1, NDUFB9, ALKBH5, C2CD2, MRPL36, POLR1E, RAB18, PITPNB, AMMECR1L, PSIP1, GMNN, TBC1D10A, SREK1, BTBD1, ZNF317, ZNF362, DUSP1, LPCAT3, CFL2, KLHL12, RAD23B, ANKRD16, PRPF3, SNW1, SKP1, GID8, RCOR3, YBX3, PPM1A, CHUK, PEX7, ACBD6, MRPL55, FOXJ3, IL6ST, DHX35, PSMD4, PCNP, TIGD6, BORCS8, UTP15, BRMS1L, RSBN1L, AP3M2, GRPEL1, TRIP12, WDR53, HELB, BAG4, SMG9, GLOD4, ZBTB10, GAREM1, CAAP1, BCL2L2, TIMM10B, RPP25L, RBL1, SOCS6, ZPR1, PSEN2, STRN3, SDHAF1, FASTK, HSD17B4, PDCD2L, DENND1B, BPHL, ZNF292, GPATCH2, RNF138, LEMD2, GTPBP8, VANGL1, IGHMBP2, TCEA1, SNTB1, SLC25A32, LMBRD1, CHTOP, PDS5A, CRLS1, SNX14, ANKMY2, TUFT1, TTC5, PRMT5, ARHGEF5, ABCD3, NDUFA9, ZFTRAF1, TSC22D4, RNF113A, ALKBH8, TNIP2, C8orf33, ZNF823, EMB, COX16, EXT1, OGDH, IGSF9, MRPL43, PSENEN, TOP1MT, CRTC2, DCAF10, ZNF574, ERCC2, NPM1, PHAX, ANKRD10, CUTC, ELF1, RPL36AL, CYP2R1, CDV3, NDUFS4, USP47, C6orf62, ARFGEF1, IFT52, TRIM13, VTI1A, POLR1A, DCTN3, SPINK13, OSBPL2, MCAT, CMAS, TMEM209, ZNF398, FANCG, TERF1, MSL2, NEMF, CCDC59, TNFRSF10B, EMC6, HAT1, MOSPD3, ARL14EP, BRCC3, MTERF3, TMX1, NDUFB8, THOC1, YLPM1, PIK3C3, TMEM192, PRR13, RPS24, AFTPH, NOC4L, PPRC1, MPHOSPH9, SUGP2, ZNF85, ZRANB2, RPL30, BICD1, RASA1, EDF1, YJU2B, BRD10, C1orf52, SCMH1, CCNB1IP1, PIP4K2C, RPL36, PNKP, PPP4R2, FASTKD3, FERRY3, VPS37C, DHX29, TMUB1, GAK, TRAPPC6B
Column: Table_1.xlsx-Table_S2-Table_S2_Correlation_of_genes_for_their_mRNA_expression_and_copy_number_r_0_4
Caption: Click here for additional data file

Genes (14): NTRK1, PIK3CA, MET, BRAF, EGFR, RET, ROS1, ALK, TP53, NTRK2, STK11, KRAS, NTRK3, ERBB2
Column: fonc-12-873532.nxml--Regions
Caption: ALK, ERBB2, BRAF, MET, RET, ROS1, HER2, NTRK, STK11, and PIK3CA are given in **Table 4**  Copy number changes in common hotspots in lung adenocarcinomas and associations between LOH in genetic hotspot regions and KRAS LOH(LOH %)KRASEGFRTP53ALKERBB2BRAFMETRETROS1NTRK1NTRK2NTRK3STK11PIK3CA

Paper: PMC9098994
